Gene lists read by software from the paper's tables and supplementary files (Rummagene). Names were converted to human gene symbols, whatever the organism studied; row order is not kept.

Genes (7): CCL2, CCL3, CCL4, CXCL2, IL13, IL2, IL6
Column: 1471-2172-5-1.nxml--Unnamed_0; 1471-2172-5-1.nxml--Gene
Caption: with the cloned deer mouse fragment. The sequence accession numbers are listed in Table **3**  Accession numbers of polypeptide sequences used for alignments in this workIL-2IL-6IL-12aIL-13IL-21IL-23aGM-CSFCCL2CCL3CCL4CXCL2

Paper: PMC331403
